Paper: PMC7646741 (part 2 of 5)
Source: Rummagene, which extracts columns of genes from supplementary tables. Genes are given as human symbols even where the study used another organism, and not in the table's order.

Column: NIHMS1639299-supplement-2.xlsx-3-SignificantBioPathways-Unnamed_54
Caption: groups based on 5-year overall survival (the full list of DEGs is presented in **appendix 2**)
Genes (20): CD1D, MAPK8IP2, ERBIN, ENG, C1QL4, C9orf72, CYP26B1, TICAM2, KPNA6, NODAL, CD151, CALR, WAPL, PPP2R5C, SMC5, ZNF385D, ONECUT2, EDA, COL3A1, ARVCF

Column: NIHMS1639299-supplement-2.xlsx-3-SignificantBioPathways-Unnamed_55
Caption: groups based on 5-year overall survival (the full list of DEGs is presented in **appendix 2**)
Genes (19): CD164, EDAR, KPNA7, PARD3, ETV2, F2R, PBLD, RMP64, TIRAP, MECP2, CAV1, PRKDC, CA7, ASTL, SMC6, ZNF830, DTX1, COL4A1, CD2

Column: NIHMS1639299-supplement-2.xlsx-3-SignificantBioPathways-Unnamed_56
Caption: groups based on 5-year overall survival (the full list of DEGs is presented in **appendix 2**)
Genes (19): CALCB, EGR3, EGF, CBX2, CD244, PDPK1, FAU, ASTN1, PARD6A, COL4A2, TLR2, F11R, ZRANB3, SOD1, PYCARD, KPNB1, CD1C, CALCA, MEF2C

Column: NIHMS1639299-supplement-2.xlsx-3-SignificantBioPathways-Unnamed_57
Caption: groups based on 5-year overall survival (the full list of DEGs is presented in **appendix 2**)
Genes (18): PARP1, LMNA, CD1D, SRF, CD276, TLR3, SACK1G, PEG10, NLGN3, ATG5, COL4A3, ERBB2, FBXO7, EGFR, CALCOCO2, CBX4, CALR, RPS27L

Column: NIHMS1639299-supplement-2.xlsx-3-SignificantBioPathways-Unnamed_58
Caption: groups based on 5-year overall survival (the full list of DEGs is presented in **appendix 2**)
Genes (18): ESRRA, MAPK1, COL4A4, CAPN3, PIN1, PDGFA, CD28, FGF9, CD2, TLR4, ATP1B1, TBX2, CAPS, SFN, EIF2AK3, NPAS4, CBX6, FERMT2

Column: NIHMS1639299-supplement-2.xlsx-3-SignificantBioPathways-Unnamed_59
Caption: groups based on 5-year overall survival (the full list of DEGs is presented in **appendix 2**)
Genes (18): CD200, ATP1B2, PDGFB, CD3D, IHO1, FGF8, TBX3, NPFF, MAPK3, CARM1, SHISA5, CBX7, TLR7, PMEPA1, FADD, EMD, FIS1, COL4A5

Column: NIHMS1639299-supplement-2.xlsx-3-SignificantBioPathways-Unnamed_60
Caption: groups based on 5-year overall survival (the full list of DEGs is presented in **appendix 2**)
Genes (18): FAS, CARTPT, ATP2A2, FKBP1A, PPM1A, PML, COL4A6, CD3E, SIRT1, TLR9, EP300, CBX8, CD163L1, TERF2, POFUT3, CD209, MCM3AP, OPRM1

Column: NIHMS1639299-supplement-2.xlsx-3-SignificantBioPathways-Unnamed_61
Caption: groups based on 5-year overall survival (the full list of DEGs is presented in **appendix 2**)
Genes (18): PRDM16, FMOD, TERT, CD226, FBXO7, TNF, SNW1, CC2D1A, ATP2C1, CD93, COL5A1, CD3G, ERBB4, MDM2, TIMM10B, P2RY11, CAV1, PRKCZ

Column: NIHMS1639299-supplement-2.xlsx-3-SignificantBioPathways-Unnamed_62
Caption: groups based on 5-year overall survival (the full list of DEGs is presented in **appendix 2**)
Genes (17): CC2D1B, FAF1, FNTA, CD4, FYB1, COL5A2, CDC37, ATP4B, FLT3LG, CAV3, PTK2, RASL11B, POU5F1, MORC3, TRIM32, CD24, TP53

Column: NIHMS1639299-supplement-2.xlsx-3-SignificantBioPathways-Unnamed_63
Caption: groups based on 5-year overall survival (the full list of DEGs is presented in **appendix 2**)
Genes (17): FOS, TP63, PPP1R9A, GABARAP, FAM89B, CD40, TMEM109, TRPV4, RNF111, CCND1, COL5A3, CD276, ATP7A, PTPRK, MSX1, CDKN2A, CBFA2T2

Column: NIHMS1639299-supplement-2.xlsx-3-SignificantBioPathways-Unnamed_64
Caption: groups based on 5-year overall survival (the full list of DEGs is presented in **appendix 2**)
Genes (18): GAS6, CCDC85B, TNF, CD28, RPS27A, FBXW11, CHAF1B, PPP3CA, ULK3, PXN, FOXH1, MT3, FOXJ1, TWIST1, AXL, CD40LG, COL6A1, CD36

Column: NIHMS1639299-supplement-2.xlsx-3-SignificantBioPathways-Unnamed_65
Caption: groups based on 5-year overall survival (the full list of DEGs is presented in **appendix 2**)
Genes (18): FOXN1, TNFRSF1A, CD2AP, AZGP1, FLCN, WNT5A, CDC73, FSHB, CHMP2A, NCKIPSD, RHOA, CCL17, SDCBP, CD6, GCC1, WNT16, RAB3GAP1, COL6A2

Column: NIHMS1639299-supplement-2.xlsx-3-SignificantBioPathways-Unnamed_66
Caption: groups based on 5-year overall survival (the full list of DEGs is presented in **appendix 2**)
Genes (18): GCC2, CD7, CDKN1C, SEZ6, SIRT1, AZI2, COL6A3, FLNA, TNFRSF1B, RPS27A, CCL3, FOXP1, WRN, CD34, CHMP2B, FSTL1, ZFPM1, NFKBIA

Column: NIHMS1639299-supplement-2.xlsx-3-SignificantBioPathways-Unnamed_67
Caption: groups based on 5-year overall survival (the full list of DEGs is presented in **appendix 2**)
Genes (16): B2M, NOP58, SKI, FURIN, CHMP3, CDX2, FOXP3, FYN, COL7A1, CCND1, CD74, CD3D, TOPORS, SHH, ZMIZ1, GCKR

Column: NIHMS1639299-supplement-2.xlsx-3-SignificantBioPathways-Unnamed_68
Caption: groups based on 5-year overall survival (the full list of DEGs is presented in **appendix 2**)
Genes (16): CD3E, FUT8, CD79A, CDX4, NR5A1, TP53, CCR2, GDAP1, FSHB, CHMP4A, SLC17A7, B4GALT1, ZNF354A, COL8A1, FZD1, SKIL

Column: NIHMS1639299-supplement-2.xlsx-3-SignificantBioPathways-Unnamed_69
Caption: groups based on 5-year overall survival (the full list of DEGs is presented in **appendix 2**)
Genes (16): GCNT2, SMAD1, CD79B, NOCT, CEBPA, FSHR, FZD7, GDF5, NUP107, COL8A2, SKOR1, CHMP4B, CD3G, SLC29A1, TP63, ADGRB1

Column: NIHMS1639299-supplement-2.xlsx-3-SignificantBioPathways-Unnamed_70
Caption: groups based on 5-year overall survival (the full list of DEGs is presented in **appendix 2**)
Genes (16): SMAD2, CD4, COL9A1, CHMP4C, SMO, CELA1, FSTL3, TP73, CD80, GIPC1, NUP133, G3BP2, CD74, SKOR2, BATF, GDF1

Column: NIHMS1639299-supplement-2.xlsx-3-SignificantBioPathways-Unnamed_71
Caption: groups based on 5-year overall survival (the full list of DEGs is presented in **appendix 2**)
Genes (15): BAX, SMAD2, NUP155, CDC73, COL9A2, CD86, GNPTAB, GDF10, CD40LG, GAS6, CGGBP1, SNCA, CHMP6, SMAD3, USP28

Column: NIHMS1639299-supplement-2.xlsx-3-SignificantBioPathways-Unnamed_72
Caption: groups based on 5-year overall survival (the full list of DEGs is presented in **appendix 2**)
Genes (16): GATA2, NUP188, CD44, SMAD4, CDK5, CHST3, GDF11, GLI3, BCAM, COL9A3, XPA, GNPTG, CHCHD3, TSPO, SMAD3, CD8A

Column: NIHMS1639299-supplement-2.xlsx-3-SignificantBioPathways-Unnamed_73
Caption: groups based on 5-year overall survival (the full list of DEGs is presented in **appendix 2**)
Genes (14): CDK5R1, BCAN, CD58, GNAQ, SMAD5, CISD2, CD8B, CHD4, COMP, NUP205, GDF15, GATA3, GOLGA1, SMAD4

Column: NIHMS1639299-supplement-2.xlsx-3-SignificantBioPathways-Unnamed_74
Caption: groups based on 5-year overall survival (the full list of DEGs is presented in **appendix 2**)
Genes (13): NUP214, CLDN7, GOLGA4, GDF2, GREM1, BCAR1, CD6, CREB3L1, CDK5RAP2, SMAD6, GLI2, CHD8, CD93

Column: NIHMS1639299-supplement-2.xlsx-3-SignificantBioPathways-Unnamed_75
Caption: groups based on 5-year overall survival (the full list of DEGs is presented in **appendix 2**)
Genes (13): GOSR2, GLI3, CDK6, CDH17, BCL11B, NUP35, CRISPLD2, GSK3B, CLEC16A, CD7, GDF3, CIC, SMAD7

Column: NIHMS1639299-supplement-2.xlsx-3-SignificantBioPathways-Unnamed_76
Caption: groups based on 5-year overall survival (the full list of DEGs is presented in **appendix 2**)
Genes (14): CDKN2A, GTSE1, CSGALNACT1, SMURF1, CD74, CDK6, GDF5, NUP50, GNAS, SMAD9, CLN3, HES1, BCL2, CIITA

Column: NIHMS1639299-supplement-2.xlsx-3-SignificantBioPathways-Unnamed_77
Caption: groups based on 5-year overall survival (the full list of DEGs is presented in **appendix 2**)
Genes (14): GPR55, SMURF2, HGS, NUP54, CD80, CEACAM5, CST3, BCL2L11, CEBPB, SMURF1, HCLS1, GDF6, CLVS1, CITED2

Column: NIHMS1639299-supplement-2.xlsx-3-SignificantBioPathways-Unnamed_78
Caption: groups based on 5-year overall survival (the full list of DEGs is presented in **appendix 2**)
Genes (14): GPR68, CD84, CERS2, BCL3, COX8A, HOMER3, NUP62, CCN2, SNW1, HDAC3, SRC, CEBPG, GDF7, CNOT1

Column: NIHMS1639299-supplement-2.xlsx-3-SignificantBioPathways-Unnamed_79
Caption: groups based on 5-year overall survival (the full list of DEGs is presented in **appendix 2**)
Genes (14): NUP62CL, CTRB1, HAX1, SNX25, CHD7, HPS4, CD86, GDF9, CNOT2, BGLAP, CETP, HNF4A, TAB1, CPA3

Column: NIHMS1639299-supplement-2.xlsx-3-SignificantBioPathways-Unnamed_80
Caption: groups based on 5-year overall survival (the full list of DEGs is presented in **appendix 2**)
Genes (14): CD8A, HSP90AA1, GREM2, NELFB, CHGA, HCLS1, CTRB2, SNX6, TGFB1, HNRNPM, CFLAR, BMP10, CRNKL1, NUP85

Column: NIHMS1639299-supplement-2.xlsx-3-SignificantBioPathways-Unnamed_81
Caption: groups based on 5-year overall survival (the full list of DEGs is presented in **appendix 2**)
Genes (14): HLA-B, CSPG5, TGFB2, HSPA4, CTSG, CHRNA4, HSP90AA1, COPS2, NUP88, HFE, BMP7, CD8B, SOX11, CHADL

Column: NIHMS1639299-supplement-2.xlsx-3-SignificantBioPathways-Unnamed_82
Caption: groups based on 5-year overall survival (the full list of DEGs is presented in **appendix 2**)
Genes (14): HLA-DOA, HSPA8, HSP90AB1, HJV, NUP93, CTSA, BMX, TGFB3, COQ7, CHRNB2, STK11, CD93, CHRD, CTSK

Column: NIHMS1639299-supplement-2.xlsx-3-SignificantBioPathways-Unnamed_83
Caption: groups based on 5-year overall survival (the full list of DEGs is presented in **appendix 2**)
Genes (14): HYAL2, CTSL, BOC, CTSB, CLCF1, ICMT, CIB1, HIPK2, CPEB3, HLA-G, NUP98, STRAP, CDC42, TGFBR1

Column: NIHMS1639299-supplement-2.xlsx-3-SignificantBioPathways-Unnamed_84
Caption: groups based on 5-year overall survival (the full list of DEGs is presented in **appendix 2**)
Genes (14): CITED1, CLEC4D, CTSV, BRAF, STUB1, TGFBR2, HLX, CTSD, HNF4A, IGF1, IFNG, CREBBP, NUP58, CDH1

Column: NIHMS1639299-supplement-2.xlsx-3-SignificantBioPathways-Unnamed_85
Caption: groups based on 5-year overall survival (the full list of DEGs is presented in **appendix 2**)
Genes (14): CLEC4E, HPGD, CDH10, BTN3A1, HMGB1, TGFB1, IL10, CRY1, IMMP1L, TGFBR3, CTSS, NUTF2, CLDN18, ACKR3

Column: NIHMS1639299-supplement-2.xlsx-3-SignificantBioPathways-Unnamed_86
Caption: groups based on 5-year overall survival (the full list of DEGs is presented in **appendix 2**)
Genes (14): TGFBRAP1, POPDC1, IL12B, CYP1B1, TGFB1I1, DAP, OPRD1, CLEC7A, IMMP2L, CMTM5, CRY2, HOXA7, ID1, CDH11

Column: NIHMS1639299-supplement-2.xlsx-3-SignificantBioPathways-Unnamed_87
Caption: groups based on 5-year overall survival (the full list of DEGs is presented in **appendix 2**)
Genes (14): CCN1, CLU, INPP5K, CRYM, BYSL, IL18, INHA, CNTF, OR1D2, CDH12, UBA52, DKKL1, ID2, TGFB3

Column: NIHMS1639299-supplement-2.xlsx-3-SignificantBioPathways-Unnamed_88
Caption: groups based on 5-year overall survival (the full list of DEGs is presented in **appendix 2**)
Genes (14): CMTM7, DAG1, IL18R1, CDH13, INHBA, TGFBR1, IPO11, VSIR, UBB, OSBPL8, DNAAF2, CNTN2, YBX3, IFNA2

Column: NIHMS1639299-supplement-2.xlsx-3-SignificantBioPathways-Unnamed_89
Caption: groups based on 5-year overall survival (the full list of DEGs is presented in **appendix 2**)
Genes (14): CIMAP2, INHBB, CORO1A, CTBP1, TGFBR2, UBC, PAF1, DPF3, IFNB1, DCN, IPO13, CNTN4, IL1B, CDH15

Column: NIHMS1639299-supplement-2.xlsx-3-SignificantBioPathways-Unnamed_90
Caption: groups based on 5-year overall survival (the full list of DEGs is presented in **appendix 2**)
Genes (14): IL23A, CTBP2, IFNG, THEMIS2, INHBC, PDIA3, TGFBR3, IPO4, UBE2M, COL3A1, DDR1, CPLX2, CDH16, DRAM1

Column: NIHMS1639299-supplement-2.xlsx-3-SignificantBioPathways-Unnamed_91
Caption: groups based on 5-year overall survival (the full list of DEGs is presented in **appendix 2**)
Genes (14): CDH17, CADM1, IPO5, CR2, DRAM2, CTCF, INHBE, IL6, COL5A1, THBS1, DDR2, USP15, IHH, PHB2

Column: NIHMS1639299-supplement-2.xlsx-3-SignificantBioPathways-Unnamed_92
Caption: groups based on 5-year overall survival (the full list of DEGs is presented in **appendix 2**)
Genes (14): IPO7, COL5A2, CDH18, DMP1, INS, CADM2, TRIM33, IKZF3, PIK3R1, CRTAM, IRAK1, USP9X, DYNLL1, CTNNB1

Column: NIHMS1639299-supplement-2.xlsx-3-SignificantBioPathways-Unnamed_93
Caption: groups based on 5-year overall survival (the full list of DEGs is presented in **appendix 2**)
Genes (14): USP9Y, IPO8, PIKFYVE, ITGB1, CADM3, IPO5, DYNLL2, IL12A, DNAJB6, CRTC3, CDH19, CORO1C, UBA52, CTNNBIP1

Column: NIHMS1639299-supplement-2.xlsx-3-SignificantBioPathways-Unnamed_94
Caption: groups based on 5-year overall survival (the full list of DEGs is presented in **appendix 2**)
Genes (14): JAK2, ITGB5, WFIKKN2, CRMP1, PINX1, CDH2, CTR9, UBB, IPO9, CSF1, CADM4, DPT, IL12B, DZANK1

Column: NIHMS1639299-supplement-2.xlsx-3-SignificantBioPathways-Unnamed_95
Caption: groups based on 5-year overall survival (the full list of DEGs is presented in **appendix 2**)
Genes (14): CSF2, CALCA, DSPP, UBC, PLRG1, JAK2, CRP, JUN, ZFYVE9, CUL3, IL12RB1, CDH20, JUP, EI24

Column: NIHMS1639299-supplement-2.xlsx-3-SignificantBioPathways-Unnamed_96
Caption: groups based on 5-year overall survival (the full list of DEGs is presented in **appendix 2**)
Genes (14): KLF10, CAMSAP3, CDH22, JAK3, CTNNB1, IL15, KANK1, PML, EIF2S1, ECM2, ZYX, CUX1, CSRP3, VASN

Column: NIHMS1639299-supplement-2.xlsx-3-SignificantBioPathways-Unnamed_97
Caption: groups based on 5-year overall survival (the full list of DEGs is presented in **appendix 2**)
Genes (13): EPG5, POLA2, EGFL6, CDH23, CTDP1, IL17A, CUX2, LEF1, CARD11, CTPS1, WNT1, KAT7, JUN

Column: NIHMS1639299-supplement-2.xlsx-3-SignificantBioPathways-Unnamed_98
Caption: groups based on 5-year overall survival (the full list of DEGs is presented in **appendix 2**)
Genes (13): CASK, IL1B, KEAP1, CDH24, CXXC5, EGFLAM, CX3CL1, EPM2A, PPP1R10, ZEB1, KATNB1, CTDSP1, LEFTY1

Column: NIHMS1639299-supplement-2.xlsx-3-SignificantBioPathways-Unnamed_99
Caption: groups based on 5-year overall survival (the full list of DEGs is presented in **appendix 2**)
Genes (13): CASP8, FABP1, ZNF451, KPNA1, CTLA4, CDH26, IL36R, KCNB1, DAB2IP, PPP3CA, CX3CR1, ELANE, LEFTY2

Column: NIHMS1639299-supplement-2.xlsx-3-SignificantBioPathways-Unnamed_100
Caption: groups based on 5-year overall survival (the full list of DEGs is presented in **appendix 2**)
Genes (13): CTNNA1, LACRT, PRICKLE1, LNPEP, MVB12A, ZNF703, CASS4, ELF3, DACH1, CDH3, KCNB2, IL2, CXADR

Column: NIHMS1639299-supplement-2.xlsx-3-SignificantBioPathways-Unnamed_101
Caption: groups based on 5-year overall survival (the full list of DEGs is presented in **appendix 2**)
Genes (12): KIF13B, FAM131B, IL20, DACT1, LEP, CTNNB1, LRP4, PTTG1IP, CBLL1, CXCR2, CDH4, ELN

Column: NIHMS1639299-supplement-2.xlsx-3-SignificantBioPathways-Unnamed_102
Caption: groups based on 5-year overall survival (the full list of DEGs is presented in **appendix 2**)
Genes (12): LGALS9, IL23A, DAXX, LTBP1, KPNA1, CTR9, ENG, RETREG1, CBLN1, CDH5, CXCR5, PYGO1

Column: NIHMS1639299-supplement-2.xlsx-3-SignificantBioPathways-Unnamed_103
Caption: groups based on 5-year overall survival (the full list of DEGs is presented in **appendix 2**)
Genes (12): FAM13B, CDH6, ERCC2, RAE1, CUL4A, IL23R, LIF, CCL11, CYP26B1, LTBP2, KPNA2, DDIT3

Column: NIHMS1639299-supplement-2.xlsx-3-SignificantBioPathways-Unnamed_104
Caption: groups based on 5-year overall survival (the full list of DEGs is presented in **appendix 2**)
Genes (12): LTBP4, IL27, LITAF, DDX20, CCL19, RAN, EVA1A, DCLRE1C, KPNA3, ERO1A, CDH7, CXCL10

Column: NIHMS1639299-supplement-2.xlsx-3-SignificantBioPathways-Unnamed_105
Caption: groups based on 5-year overall survival (the full list of DEGs is presented in **appendix 2**)
Genes (12): CCL2, EVA1B, CXCL14, MAGI2, RANBP1, IFNL1, DDOST, LMNA, ERO1B, CDH8, DDX5, KPNA4

Column: NIHMS1639299-supplement-2.xlsx-3-SignificantBioPathways-Unnamed_106
Caption: groups based on 5-year overall survival (the full list of DEGs is presented in **appendix 2**)
Genes (12): KPNA5, CYLD, CCL21, EXOC8, DHRS2, CDH9, SUPT20H, IL2RA, MAP3K7, LZTS2, DICER1, RANBP17

Column: NIHMS1639299-supplement-2.xlsx-3-SignificantBioPathways-Unnamed_107
Caption: groups based on 5-year overall survival (the full list of DEGs is presented in **appendix 2**)
Genes (11): KPNA6, DLG1, F11R, IL3, CDHR1, DKK1, MAPK14, DAB1, CCL4, RANBP2, FANCC

Column: NIHMS1639299-supplement-2.xlsx-3-SignificantBioPathways-Unnamed_108
Caption: groups based on 5-year overall survival (the full list of DEGs is presented in **appendix 2**)
Genes (12): DLL1, CCL5, IL34, FANCF, FBLN1, MAPK3, MAPK7, DAB2IP, KPNA7, DLG1, RANBP6, CDHR2

Column: NIHMS1639299-supplement-2.xlsx-3-SignificantBioPathways-Unnamed_109
Caption: groups based on 5-year overall survival (the full list of DEGs is presented in **appendix 2**)
Genes (11): DACT3, KPNB1, CDHR3, FANCL, FBLN5, RBM22, IL36B, DLL4, CCND3, MEGF8, MAVS

Column: NIHMS1639299-supplement-2.xlsx-3-SignificantBioPathways-Unnamed_110
Caption: groups based on 5-year overall survival (the full list of DEGs is presented in **appendix 2**)
Genes (12): FBN1, RERE, IL4, MBTPS1, CDHR4, MSTN, DLX1, DNAJA3, FBXO7, DAXX, CCR1, LMNA

Column: NIHMS1639299-supplement-2.xlsx-3-SignificantBioPathways-Unnamed_111
Caption: groups based on 5-year overall survival (the full list of DEGs is presented in **appendix 2**)
Genes (11): IL4R, DCC, FCGR3B, MCRS1, CDHR5, DOCK2, DLX2, MSX1, FBN2, CCR3, RPAIN

Column: NIHMS1639299-supplement-2.xlsx-3-SignificantBioPathways-Unnamed_112
Caption: groups based on 5-year overall survival (the full list of DEGs is presented in **appendix 2**)
Genes (12): CDK5R1, LONP2, DDIT3, CCR7, MDFI, MSX2, DOCK8, FGF14, RPL11, IL5, DLX4, FGA

Column: NIHMS1639299-supplement-2.xlsx-3-SignificantBioPathways-Unnamed_113
Caption: groups based on 5-year overall survival (the full list of DEGs is presented in **appendix 2**)
Genes (12): DPP4, FGF7, DDX6, FGB, CCR8, MDFIC, LTBP2, DMAP1, CDK6, MTMR4, RPL23, IL6

Column: NIHMS1639299-supplement-2.xlsx-3-SignificantBioPathways-Unnamed_114
Caption: groups based on 5-year overall survival (the full list of DEGs is presented in **appendix 2**)
Genes (12): FGF2, CDSN, MED1, FGFBP1, SEC61B, MAPK1, EBI3, DGUOK, IL7, CD151, MYH6, DMBX1

Column: NIHMS1639299-supplement-2.xlsx-3-SignificantBioPathways-Unnamed_115
Caption: groups based on 5-year overall survival (the full list of DEGs is presented in **appendix 2**)
Genes (12): EDN1, CEACAM1, NEDD8, MTOR, DMRT1, DICER1, SHH, FIS1, MAPK3, IL7R, FGG, CD164

Column: NIHMS1639299-supplement-2.xlsx-3-SignificantBioPathways-Unnamed_116
Caption: groups based on 5-year overall survival (the full list of DEGs is presented in **appendix 2**)
Genes (12): DNAJA3, CEACAM5, MXI1, EDN2, FNBP1L, MAPK9, FKBP1A, DIXDC1, CD1C, NKX2-5, SIX1, INHA

Column: NIHMS1639299-supplement-2.xlsx-3-SignificantBioPathways-Unnamed_117
Caption: groups based on 5-year overall survival (the full list of DEGs is presented in **appendix 2**)
Genes (12): DKK1, MCM3AP, NF1, CEBPB, FOXO1, FLOT1, SIX2, INHBA, CD1D, DNAJB5, NLK, EGR1

Column: NIHMS1639299-supplement-2.xlsx-3-SignificantBioPathways-Unnamed_118
Caption: groups based on 5-year overall survival (the full list of DEGs is presented in **appendix 2**)
Genes (12): CD2, SIX3, FLRT2, CEL, MFF, INPP5D, NODAL, DNAJC17, NF2, EIF2AK4, FUNDC1, DLL1

Column: NIHMS1639299-supplement-2.xlsx-3-SignificantBioPathways-Unnamed_119
Caption: groups based on 5-year overall survival (the full list of DEGs is presented in **appendix 2**)
Genes (12): NFKBIA, NOG, MFN2, SIX4, FMOD, CD200, DLL3, ELF4, FUNDC2, DNMT1, CELSR1, IRF1

Column: NIHMS1639299-supplement-2.xlsx-3-SignificantBioPathways-Unnamed_120
Caption: groups based on 5-year overall survival (the full list of DEGs is presented in **appendix 2**)
Genes (12): NFKBIB, FXR2, EOMES, DNMT3A, PARD3, SLC11A1, IRF4, MICALL1, CD209, DLX1, FN1, CELSR2

Column: NIHMS1639299-supplement-2.xlsx-3-SignificantBioPathways-Unnamed_121
Caption: groups based on 5-year overall survival (the full list of DEGs is presented in **appendix 2**)
Genes (12): DLX2, GABARAP, FOXC1, DNMT3B, IRF7, SMO, PARD6A, MIPEP, NFKBIE, EP300, CELSR3, CD22

Column: NIHMS1639299-supplement-2.xlsx-3-SignificantBioPathways-Unnamed_122
Caption: groups based on 5-year overall survival (the full list of DEGs is presented in **appendix 2**)
Genes (12): GABARAPL1, DNM3, NFKBIL1, ITPKB, EPHB1, MT3, DR1, PARP1, CEP41, FOXC2, SNUPN, CD226

Column: NIHMS1639299-supplement-2.xlsx-3-SignificantBioPathways-Unnamed_123
Caption: groups based on 5-year overall survival (the full list of DEGs is presented in **appendix 2**)
Genes (12): CERCAM, FOXF1, PDGFA, DRAP1, DPYSL3, JAK3, CD24, MTERF4, ERCC1, NLRP12, GABARAPL2, SOX9

Column: NIHMS1639299-supplement-2.xlsx-3-SignificantBioPathways-Unnamed_124
Caption: groups based on 5-year overall survival (the full list of DEGs is presented in **appendix 2**)
Genes (10): DRD3, PDGFB, MTX1, FOXF2, CD276, SPRN, EXO1, NLRP3, CHD7, JUN

Column: NIHMS1639299-supplement-2.xlsx-3-SignificantBioPathways-Unnamed_125
Caption: groups based on 5-year overall survival (the full list of DEGs is presented in **appendix 2**)
Genes (12): MTX2, NODAL, RIPPLY3, EXOSC3, SPTBN1, DTX1, CD28, TESPA1, GABRA5, FURIN, PML, CLDN1

Column: NIHMS1639299-supplement-2.xlsx-3-SignificantBioPathways-Unnamed_126
Caption: groups based on 5-year overall survival (the full list of DEGs is presented in **appendix 2**)
Genes (12): DUSP10, NOL3, CD2AP, TMEM131L, EXOSC6, DUSP22, MTX3, GDF5, CLDN10, STAT3, GAS6, POU5F1

Column: NIHMS1639299-supplement-2.xlsx-3-SignificantBioPathways-Unnamed_127
Caption: groups based on 5-year overall survival (the full list of DEGs is presented in **appendix 2**)
Genes (11): KITLG, MYADM, GMIP, CD300A, GFAP, DYNLT1, CLDN11, F2RL1, DUSP26, SUMO1, PPM1L

Column: NIHMS1639299-supplement-2.xlsx-3-SignificantBioPathways-Unnamed_128
Caption: groups based on 5-year overall survival (the full list of DEGs is presented in **appendix 2**)
Genes (11): FADD, CLDN12, CD33, E2F1, HAP1, PRKCZ, KLF10, MYO1C, GFOD2, NUP54, SUN1

Column: NIHMS1639299-supplement-2.xlsx-3-SignificantBioPathways-Unnamed_129
Caption: groups based on 5-year overall survival (the full list of DEGs is presented in **appendix 2**)
Genes (12): NAGPA, GPM6B, PTK2, LEF1, CLDN14, HAPLN1, E2F6, EDNRB, SUN2, NUP62, CD34, FAS

Column: NIHMS1639299-supplement-2.xlsx-3-SignificantBioPathways-Unnamed_130
Caption: groups based on 5-year overall survival (the full list of DEGs is presented in **appendix 2**)
Genes (12): CLDN15, LGALS1, NCF1, CD36, EFEMP1, SUPT7L, NUP58, PTPRK, LAMTOR5, GREM1, E2F7, FCER1G

Column: NIHMS1639299-supplement-2.xlsx-3-SignificantBioPathways-Unnamed_131
Caption: groups based on 5-year overall survival (the full list of DEGs is presented in **appendix 2**)
Genes (12): NCKIPSD, EFNA1, CLDN16, NUTF2, PXN, GSN, FKBP1A, HCAR1, CD3D, E2F8, SYK, LGALS3

Column: NIHMS1639299-supplement-2.xlsx-3-SignificantBioPathways-Unnamed_132
Caption: groups based on 5-year overall survival (the full list of DEGs is presented in **appendix 2**)
Genes (12): E4F1, LGALS9, CLDN17, EFNA5, HDAC6, NDUFA13, OGG1, CD3E, HAPLN1, RBM14, SYNE1, FKBP1B

Column: NIHMS1639299-supplement-2.xlsx-3-SignificantBioPathways-Unnamed_133
Caption: groups based on 5-year overall survival (the full list of DEGs is presented in **appendix 2**)
Genes (12): NEDD4, SYNE2, EAPP, HAPLN2, CLDN18, RGMA, LIF, CD3G, EIF2AK4, OGT, HGS, FLT3

Column: NIHMS1639299-supplement-2.xlsx-3-SignificantBioPathways-Unnamed_134
Caption: groups based on 5-year overall survival (the full list of DEGs is presented in **appendix 2**)
Genes (12): HAS1, EIF4E, TAF3, H3C1, CLDN19, RGMB, CD4, FLT3LG, EDN1, OTUD7B, NFASC, LILRB1

Column: NIHMS1639299-supplement-2.xlsx-3-SignificantBioPathways-Unnamed_135
Caption: groups based on 5-year overall survival (the full list of DEGs is presented in **appendix 2**)
Genes (12): RHOA, FNIP1, LILRB2, CLDN2, EIF4ENIF1, PARK7, TAF8, EDNRB, H3C2, NFKBIA, CD40LG, HAS2
